Paper: PMC8633000
Gene lists read by software from the paper's tables and supplementary files (Rummagene). Names were converted to human gene symbols, whatever the organism studied; row order is not kept.

Column: 41438_2021_683_MOESM1_ESM.docx-25-Abbreviated_names
Caption: has a karyotype of 2 N = 2X = 40 with chromosomes of different lengths**1**  Supplementary information
Genes (13): ARHGAP31, DAD1, DHDDS, FDPS, GATA3, GPLD1, IDI1, IDI2, LOX, MVD, MVK, PMVK, SERPINA3
